Paper: PMC9000317
Source: Rummagene, which extracts columns of genes from supplementary tables. Genes are given as human symbols even where the study used another organism, and not in the table's order.

Column: molecules-27-02259.nxml--Molecular_Target
Genes (5): EGFR WEE1 PRMT5 KRAS AKT1
